Paper: PMC9775255
Source: Rummagene, which extracts columns of genes from supplementary tables. Genes are given as human symbols even where the study used another organism, and not in the table's order.

Column: biomolecules-12-01768.nxml--Cytokine
Caption: effects of androgens on the concentrations of the most important cytokines are summarized in **Table 2**  Effect of androgens on cytokinesIFN-γTNF-αIL-2IL-10TGF-βIL-4IL-5IL-6IL-17
Genes (6): IL10, IL17A, IL2, IL4, IL5, IL6
